Paper: PMC9254110
Gene lists read by software from the paper's tables and supplementary files (Rummagene). Names were converted to human gene symbols, whatever the organism studied; row order is not kept.

Column: mmc1.doc-0-Target_gene
Caption: Supplemental Figures S1–S4 and Tables S1–S4
Genes (5): NCOA3 WNT2B NCOR1 FZD1 FOXF2

Column: mmc1.doc-1-Gene
Caption: Supplemental Figures S1–S4 and Tables S1–S4
Genes (9): NCOA3 NCOR1 FZD1 WNT2B POU5F1 GAPDH FOXF2 SOX2 NANOG
